Source: Rummagene, which extracts columns of genes from supplementary tables. Genes are given as human symbols even where the study used another organism, and not in the table's order.

Genes (15): ARHGAP26, SLCO2B1, STOML3, LVRN, TNFSF18, FFAR4, TPBGL, OPRD1, STON2, CD38, LOXL4, KIT, CCDC30, SLC7A8, GJB2
Column: fimmu-06-00023.nxml--Gene_symbol
Caption: genes (FDR ≤ 0.05) was not as marked at the 6 hpi time point (34**2**)  The top 10 upregulated and downregulated DE genes (FDR ≤ 0.05) for MAP-infected versus control MDM samples at 6 hpi as ranked by fold-change–LOXL4GJB2FFAR4STOML3SAA3AQPEPCD38M-SAA3.2OPRD1TPBGLCCDC30TNFSF18KITSLC7A8STON2ARHGAP26SLCO2B1

Paper: PMC4316787
